Paper: PMC9352629
Gene lists read by software from the paper's tables and supplementary files (Rummagene). Names were converted to human gene symbols, whatever the organism studied; row order is not kept.

Column: 43032_2022_Article_876.nxml--Body_fat_distribution
Caption: elevated versus normal VF (B coefficient (β) − 0.18, 95% confidence interval (CI) − 0.**2**  Associations between body fat distribution and blood-based biomarker levelsElevated (≥ 52 mm) vs. normal (< 52 mm) visceral fat depthPTX3VEGFDElevated (≥ 22 mm) vs. normal (< 22 mm) subcutaneous fat depthLEPLPLMMP-12RAGEXCL1
Genes (6): MMP12 LPL LEP XCL1 VEGFD PTX3
